Paper: PMC10714782
Source: Rummagene, which extracts columns of genes from supplementary tables. Genes are given as human symbols even where the study used another organism, and not in the table's order.

Column: spectrum.00729-23.nxml--Wells_with_high_values
Caption: spectrum.00729-23-s0002.xlsxRaw data  Click here for additional data file
Genes (5): CD80 ENPP3 MAB21L3 UBA7 WHR1
